Paper: PMC10104878 (part 51 of 99)
Source: Rummagene, which extracts columns of genes from supplementary tables. Genes are given as human symbols even where the study used another organism, and not in the table's order.

Column: 41419_2023_5788_MOESM3_ESM.txt--Unnamed_244
Caption: on five independent GBM expression datasets for all the human TFs [33] (Supplementary Table **S2**)  Supplementary Table S2
Genes (537): FCN2 GTF2H4 MAP2 HDGFL3 KRTAP10-11 CXXC4 IDI2 ZAN SCN2A APC KIF3C PDSS2 ZFC3H1 PTCD3 WNT7B OARD1 CUL4B NONO RNF24 CMBL MKNK2 LNP1 SAFB2 H1-6 SLC4A4 PIEZO2 DHX15 HAS1 CACNA2D4 CSNK1E PEPD NUP62 H1-7 CEACAM7 PRRC2C PPY MAST1 PON1 EPB42 MOGS SLC22A11 RELCH EPAS1 GP2 B4GALNT3 HNRNPA1 IL17F CCDC136 EDEM3 ZRANB1 MAST2 SRPK1 GABRE SDC1 CD79B TPSD1 THADA TCF12 LRRTM1 CRP SAMD1 STK10 KLK1 GSTM5 ANKRD53 GRM5 GPM6B SERPINA10 TBKBP1 GP1BB CTTNBP2 CD1B NPC1L1 TWSG1 STXBP1 SRSF1 PINK1 ARAP2 CABP2 ASCC1 CDYL MPZ TAF5 FBXO34 ZSCAN16 EIF3K COPB1 ACADVL SIL1 ADNP TNS2 RBM48 FHIP1A TIGD2 IVD ZNF789 P3H1 SPMAP2 ZNF540 CEACAM1 PPP1R3A FAAP20 MAX GNB1L TTYH3 MYOD1 C1QB CHERP IKBKB FOXP4 GLP1R SIPA1L1 KNOP1 DDIAS FIGNL1 SLC7A4 DNHD1 PABPN1 GPATCH3 ZSCAN9 DBT FARSB GADD45A POR DOCK8 ATG7 HLA-DMB GPR20 ALDOB BCLAF1 TTLL4 MNMIP1 PPP4R3A BRD8 GPANK1 S100G STX16 NIFK EXOC7 HEXB ATP1B3 GRSF1 TBC1D30 WDR74 METTL22 PKNOX1 ZNF821 KRT81 KCNAB3 SRF NRL FGF17 SIGLEC10 IRAG2 ACTN1 ZBTB14 DRAM1 OR7C1 MTF2 SSX5 H6PD TFAM LHX5 CRCP GPAA1 MTHFD1 SLC22A1 NPPC GLRA1 LAMB2 ADGRE2 APH1B GTF2A1 SNAI1 KDM2A RNF170 TKTL1 CPLANE2 SEMA4C NARS2 BSCL2 SMARCA4 ZNF292 CORO1C HOXC12 TOP1 ARIH1 TLDC2 TGFBRAP1 MEX3A SHANK1 LALBA KCNQ4 SOD2 RTN3 RDH8 TPP1 SIGMAR1 PRSS33 ZGRF1 NTN3 COX16 RAD54L2 GYPB TRPV3 ESRRG TEKTL1 SPATA6L CREBZF PIP4K2B ADCY10 ZPBP2 EPO RIPOR3 INSM2 AKAP1 DEFB124 SLC41A1 HAUS2 TMEM263 COG7 CLDN7 NCR1 DNAJB11 CDC14B ZNF555 ASB10 NEDD9 ANO9 PHOX2A ARHGAP9 FBXO30 PTGER2 UTP23 TBC1D14 CHIA GPR15LG AGL WFDC5 CLDN6 MTBP PRKCG UTF1 NEUROG1 PDK1 KCND3 HS3ST4 NCAPG2 PHF3 SEC63 ANKRD12 THEMIS2 SLC34A1 DRP2 TESC MMP11 CAPN9 CDCA4 RAD52 DOK4 FBXW4 RC3H2 ZNF682 ATP2A2 IL23A JSRP1 MUSK FBXL4 ELAVL1 MLN MMGT1 FCHSD1 MAPK7 SERPINC1 PTPN12 ZNF212 RNF39 CFAP45 NR4A1 ITGAV TMEM47 FZR1 HSF1 ATP6V1G2 GRIN2D SH3BP2 KCNK13 UGGT1 KLK11 CYB5R1 CBX4 OSBPL9 HSPBAP1 GJB3 PSTPIP1 CIMAP3 OPRM1 UBE2G2 MAPK1IP1L SLC12A3 ZNF771 PRPF38A AP5Z1 FRY RPS15A MRPS34 SLC22A6 C1QL1 SERPINB13 HDAC1 KRT33B FRMPD3 SNRNP70 SFTPC HOOK1 ABRACL NECTIN1 CEACAM3 BCL7A CHFR KRR1 NEUROG2 SLC12A4 CHMP5 SDR16C5 GEM VPS37A TOMM22 IBSP NEK4 ACACA WNT11 CTNNA1 SLIT1 PYGB ANGPTL3 RMND1 HDHD3 IQGAP1 ELL SFSWAP STXBP3 PRG2 RPL37A TMEM68 INSL4 KLK12 IPO7 ICAM2 CYP2A6 PSME2 GLYR1 TAF8 KRT76 RHOT2 TLR2 ECE1 CDHR5 ABCD1 MED23 SLCO1A2 SCAMP4 CHST9 NCBP2 MTERF2 ZNF12 TCEAL3 PKP3 ZNF223 LIG3 KDM6A SET BTN3A1 HNRNPF MYO1F C2CD4C ST13 ZFPM1 TDRD6 ARL3 PPAN MAT2A ZNF34 FSCN3 LAPTM4A DNM2 ATL1 DEXI FBXO11 SLC25A39 STARD5 POLRMT NINJ1 NXNL1 GTF2H1 DPH3 BEST2 RSL1D1 LILRA3 LRSAM1 DYRK1B ARPC5 MTMR8 SOX12 PLA2G2D BPTF TSC22D1 GHSR HAUS3 TCF7L2 RIOK3 APAF1 E2F4 ITGB2 SHISAL2A HTR1E KMT2C CUL9 GTF2E1 LOXL3 PCSK6 MACROH2A2 RUNX3 EIF2B5 DTX4 SCN1B MMACHC KDELR3 CCDC142 DHX34 ANKRD26 HUNK LRRC20 CDKN2C BRME1 IFT25 SLC66A1 SMCHD1 OGFR HNRNPL F11 KRAS CSNK1G2 IQCF1 OPRK1 AGAP2 UBE2M AKAP7 CAMK2G KDM4B GLB1 NOL3 TMEM139 USP33 TXLNA PCYT1B PXMP2 KCNH2 PCDHA10 CLEC1B GABPB1 AMER2 MAB21L1 PABPC4 TIGD1 UBA3 DEFB119 CD14 UBALD2 SERPINA2 ZBTB40 MLLT6 PRR5 AK9 TRADD IRF4 SEMA4F ZNF518B NFKB1 UBE2H IRS1 ACTRT2 TARS1 DMBT1 RNF112 LSP1 CYP17A1 PRMT1 CLDN4 SSX2IP CPA5 PLXDC2 SPIB HIPK2 MRPL37 MESP2 CXCR3 CCDC87 CSH2 KDM4A RAB5A AHCYL2 HTR1A TNNI1 KDM2B GTSF1L LFNG EPHA4 SSX1 CD1A STARD9 TMEM178A DPYSL4 KRT20 EXT2 NALCN RHBDF2 BAZ1B ACSM1 RNF138 QRSL1 DSG1 PLA2G2A GCNT2 MND1 FXR2 RPL19 KLF16 PIAS4 TJP2 TONSL FUBP3 AGO2 LHFPL2 ZFP36L2 SS18 HIBCH

Column: 41419_2023_5788_MOESM3_ESM.txt--Unnamed_245
Caption: on five independent GBM expression datasets for all the human TFs [33] (Supplementary Table **S2**)  Supplementary Table S2
Genes (546): UTP14C PRLH SMG7 GJA8 KCNH4 HMGCL TCEAL8 SUSD4 MYL7 TSPO2 MTPAP PARP6 SUN2 SPAG6 SNRNP200 MAP3K12 RBL2 SYNPR LBP PDGFC PXDN PIM2 TEP1 ZNF212 EGLN2 ANXA5 SHARPIN RUNX1 KIFC2 SYT11 CNDP1 HAUS3 GSX1 TAGLN2 ZNF627 FSHB RPS2 PLPP3 ZSWIM1 CACNA1B SPPL2C UPK1A SSR1 EFNA3 BCS1L C1R MZF1 PPIA HTR7 ASTN1 HLA-DPB1 FOXK2 MMP26 ARFGEF1 SIRT3 NSUN5 SLC24A1 HTR2C TYROBP NFE2 FOXC2 BUB3 COX4I2 ATP9A TCN2 ZNF607 YPEL4 NTN1 GPT ZNF467 SGSM3 FUBP1 DLEC1 MAPK8IP1 PCDHA5 PLG LDAF1 DEFB118 SCIN KHK GRIN2B TINAGL1 NDUFA5 SERPINA4 LGALS13 INPP4A KAT6A CHIT1 MUC12 BMP15 GP2 DDOST PDIA2 ZNF18 CPSF6 ANAPC2 TXN CERK USP45 LRRC31 WNT11 ELOA2 UBXN2B PRPF4 PHF20 PRPF40A KCND3 SH2D1A WIPI1 VWA3A SOX8 HRH2 NTRK1 ZNF785 OTOF TLE5 SART1 LGALS1 ZNF260 MTA1 OXSR1 NCOA4 PKN2 ZNF391 AMDHD2 RAB5B LNP1 CYP4F8 BLK SLC25A27 TOR1B RPUSD1 ADAMTS10 TFCP2 SRPX2 IL16 ARL6IP6 DEDD LANCL1 CCP110 FBXO28 PRKG1 POU3F3 USP34 ATP6V1G3 OGFOD3 ARMC6 HOXA6 CEACAM21 KAT2B MISP NRAP CREG2 SHFL CLNS1A CEMIP2 CNTN1 RPRD2 KRT24 SMAD5 CHID1 SPMAP2 CALU TCOF1 PSRC1 CRYAA CDSN NCKAP1 CABP2 SUDS3 SHC1 MYLK HTR6 ZNF587 STMN1 NDST2 SMS ACADSB RIPPLY2 PAGE4 SMYD1 SLC14A1 JDP2 IGFBP4 BCR FGF8 HLA-E IL1R1 NUFIP2 EDC3 EP400 B4GALT1 THAP11 NEU3 MIER2 BTRC NPHS1 PTGER4 APCS GPR160 ZNHIT3 ZBED5 FZD7 DIAPH2 KLHL5 SBK1 RAP2B ATXN3 BRCA1 VDR SPEF1 SVIL CD80 MRPL17 AAK1 ST3GAL4 SUPT3H WFDC9 AFAP1L2 ZFTRAF1 OXER1 STH PPEF1 HOOK1 GRID1 PIGC ZNF226 ASF1A PSMD9 ACIN1 PCDHGC5 HOXB1 MLXIPL ITPRIPL2 TENT5A HS6ST3 PRSS2 CTIF IQGAP1 SKP2 PF4 LYZL6 MTG1 KCNK3 HIKESHI STXBP3 CELF1 MARK2 TDP2 COL6A1 SUB1 MTARC1 SCLY LIN54 SUV39H2 RHOT1 SUSD1 TIPRL NKAIN2 BAZ2B S1PR5 MLLT1 CPEB4 IFNA21 CHD9 TBC1D21 PDCD1 PEX10 MYBPC3 ANXA1 RLN3 C6orf89 ALG5 ZNF420 REN INTS7 LCOR RCC2 IRF4 AQP8 ZNF207 APOL6 GPR21 NEUROG3 DBP LYPD4 ARAP3 POU2AF2 DRD2 GNAT1 STOX2 NPFFR1 MFAP1 CPAP DCBLD1 GUCA2B TREH SH3BP1 IFIT5 ZNF606 PHKA1 CPN1 STX4 BTN3A2 UBTD1 CENPQ SCN2B DET1 ATP5PO SUN5 RARB FUT1 PCDHGA3 SERPINH1 ATXN2L CYP2A7 LHPP CMPK1 KRT31 SLC31A2 ARL4C UBE4B DNAAF5 KLHDC2 TM4SF5 ZNF682 POLL HAGH MAGEE1 ACTB TNFSF8 CNRIP1 IDH3G MMP11 MTAP ODC1 SPAG9 UBE2V2 PPP1CB KLK13 CNTFR CNPPD1 CYP2A6 CXCL12 OSGIN2 KCNAB1 IVL ARSL SLC19A3 GPR173 TLR9 SPOP ACTL6A DSEL SPSB3 RRAGD CAD CAV3 HOXD9 VPS13D SLC25A36 MED24 PDXP MAPK9 ADRA1D TAF6L USP38 RPA1 DNAJB12 ZNRF3 PRSS58 ZNF195 TOGARAM1 STX16 KLF6 SOX3 SEMA4D DNAJA1 SEMA5A SUPT20H ABI3 PBDC1 NEUROD1 GRAP2 PROC CCT3 CLDN1 ADAM15 UTRN TGM6 ITPRIP ZCCHC4 ITCH SPINK4 LEFTY1 ACTL7B SLC39A5 AOC2 CLEC4M EPG5 CEACAM7 SDR39U1 GRAP STRA6 PEAK1 CD5 C1orf162 BRD3OS CDC7 RARG CEP350 ZNF510 PATJ IDI1 PYGL ZNF135 GINS2 TRMT10C ADARB1 ARHGEF10L ALX4 RPGR RBM48 NEDD9 PRDM15 PITPNB MED1 TAOK2 GGT1 SPATS1 MTSS1 ACLY PFN1 BAG6 ASB12 CARD14 CHAMP1 BTLA HAVCR1 COLGALT1 PLEKHF2 FIP1L1 ADGRE2 SCHIP1 GARRE1 GABRQ SAMD1 PAQR8 YBX1 GART SUOX STAT1 WDR20 PICALM P2RX5 HNF1A MUC4 KRT34 MRE11 PRPSAP2 AP1S2 PRICKLE3 CHRM4 USP10 CRK SAMD4B CCDC9 MTDH SLC22A17 SOD3 GPC2 CD44 ZNF862 ZKSCAN8 EPS15 SAXO4 KHSRP NEFM ZFYVE26 HNRNPA2B1 PSME1 ZKSCAN5 MRPL30 OPRM1 KRT83 NOM1 ARCN1 CD53 GAS2L3 LRCH2 TENT5B PRSS50 HDAC6 WDR88 CENPV SNRPD2 KRAS MAP2K2 WDR86 RORC GLE1 ACTN1 LAMP2 MCM3 NAT1 NDST3 DHX34 SSRP1 BYSL SMTN SMG6 SMARCC2 APOA4 BRD9 MAP7D1 PPM1E ARHGEF5 PMFBP1 PSMG3 DHTKD1 TRO IL2RA MAGED2 SH2D4B PFKL MPO SLC12A3 KAT6B ZNF532 RABGAP1L TUBB THOC2 TM6SF2 ZSWIM8 ASAP2 ARPC1A NAGA CD14 RSPH3 HS3ST1 EXOC3L4 POU2F2 FST NDC80 GKN1 TRAP1

Column: 41419_2023_5788_MOESM3_ESM.txt--Unnamed_246
Caption: on five independent GBM expression datasets for all the human TFs [33] (Supplementary Table **S2**)  Supplementary Table S2
Genes (540): PDIA5 MTSS1 PEX14 GRIN2A ADO FAM78A ANKRD2 EDEM2 TGFBI GLYATL1 CCT8L2 ANGEL2 TPBG RNF186 PURA GLP1R TTC5 MUC16 CACNA1I FN3K ATAT1 TGM6 HOXB1 GTF3C3 NR2E1 PRRC1 UBE3B RICTOR PTPRK PDS5B CD2 DNAJB1 CXCR4 ZNF397 NOP14 ARHGEF4 LY86 TMX1 PDE1A ARID1B H2AC15 RANGAP1 NFAM1 GINS4 PRMT1 IFFO1 ALOX12 JUP CACNA1F PLA2G12A HNRNPDL TNFAIP3 CHST2 CDC14B UBE2M PLCB2 ROS1 NFIC CAV2 PRRC2A CLASP2 WDR27 INPP5A EGR4 KCTD2 PIK3R4 SKAP2 ATP13A4 SHMT2 PTPN4 TSPAN6 SMIM43 ZNF24 ZNF532 IL2RG HS2ST1 NFATC1 THSD7A ARFGEF1 NKTR ICOSLG LHB CRACDL SARM1 SPINK5 GUCY2C ZNF688 HDAC9 ZFP69 CYP20A1 ZNF768 ELL GPALPP1 MMD2 GTF3C4 PRM1 PRKD3 NAPB TCF7L2 EPB41 ACTN3 IFNAR1 LBX1 DCST1 SOX4 SP1 MS4A2 KDM6A FAR1 TMEM132A DMAP1 ZNF197 ZNF77 SECISBP2 SLC5A3 SLC22A6 MARK1 SUV39H2 NPHP1 DUSP4 NETO1 ATF7IP PKN2 RBP3 PRPF31 BCAR3 LHX3 MRPL2 MEOX2 MBD2 KDM4B HLA-DMA MOCS1 SURF4 RENBP GPATCH11 SEPHS1 VPS52 RNF40 HBM KLK13 PSMD9 ARMC12 SYT9 PLPP3 DRG2 GABRR2 TRIOBP CCL7 IVD PIK3R3 TREX2 CSF2 KLHL8 MS4A7 SCARF2 CCDC106 STMP1 ATP2A1 PUM3 RTN4RL2 UTP25 BTG2 TEF SON CXXC1 DAPK1 ADAMTS17 FMR1 MEIG1 CRY2 NECAB1 ARHGAP6 P2RY13 KDM4A C4orf46 HCRTR2 GPX2 RGS16 GPR15LG CLIC5 ZFP14 VPREB1 FAM117B ANXA2 TACC2 STK24 CHRNA3 UBE4A CLEC10A PI4KB CHD7 SYDE1 ANO9 TMEM183A TMPO RAD21 TSSK2 RHAG WNT11 TAF5 HPCA DDX46 COQ7 LGALS2 SIX5 ZC3H7B PDXK SF1 TTC33 SP8 SRCAP RBCK1 GSK3A MAGEF1 SUPT4H1 RPL11 TBX21 DDX31 ARHGDIA PROC MCUB CHRNA2 ARMCX1 HACL2 EDA2R OLIG2 ATP8A1 VASN NAP1L5 ABLIM1 GTPBP1 FBXO27 SAP30 EPHA1 AGO3 BTK CCDC150 PIAS4 MRPL16 LPCAT3 TSPAN3 MDC1 SIRT1 XCR1 CYP4F2 MTHFR ASPG LRRC25 MPP3 BPIFA1 SEC61A2 TMEM252 CAMK2N2 STXBP4 PFN1 NRG2 CEACAM5 RIMS2 ZNF300 BIK LIPT1 DSTYK PADI3 PRR14L PRSS22 SH3YL1 LRSAM1 POF1B TAOK1 PDAP1 TRIM23 OTOR ACRV1 JAK1 ASF1A WFIKKN2 FUOM CAPN15 EIF4G3 PRORP CENPK SHH TET2 SLC16A6 CEP164 ZNF207 CER1 CALCA ATP5MJ KAT6B SMPD1 UGDH DMD ONECUT1 ACAN STXBP2 SCAF4 PLCD3 CPN1 PFKL RADX SCN3A GRSF1 PRDM11 SRC ZNF575 ELP1 TRIM31 SLC24A2 SLC5A2 MKI67 CEP170 SLC20A2 ZNF75D CNBD2 VPS37C PDE7B TPSD1 USP47 FLRT1 PTGER2 SLC39A13 SMIM29 TENT4B BRD7 LALBA SUSD6 SMG7 OVGP1 RNF135 CEACAM3 ARID3B SPAM1 BCL10 EVA1C KDM1A TSHR FUT6 GSTA3 GIMAP6 ACVR1B MAD2L2 ACTR6 ZNF112 RNF26 SMARCD1 MYO3B CCDC92 CST8 HELLS USP3 HPX SLC26A11 GUCY2D SIGLEC7 ABCC6 CKAP4 PRKAR1A SF3B4 CLPX EHD4 TRADD NEDD9 SNIP1 KIF2A RGS3 IQSEC2 DAP OR3A3 AIMP1 TMEM190 SLC25A18 FAM193A TMPRSS6 MYOM3 LILRA2 RTTN STAT5B PSMC3IP PPP1R9A STAT1 FGF21 ZCCHC24 AQP5 MAN1A2 TMEM248 TNFRSF12A PITX3 CTHRC1 PLEKHG5 TAFA2 TMEM161B HTR5A LGALS1 TRAK1 TIPE2 SLC17A9 EFS PMFBP1 ATG5 SPIN4 CLCA1 ASCL1 ZNF565 TUBB1 MKNK1 SPAG9 SURF2 MAPKAPK2 GLS LGALS3BP WLS IL1RN RAX2 ANO2 SLC13A2 VARS1 SH3RF1 TIA1 HLA-DRA KCNA10 TMED2 NSD2 PKD1 RBM15 TERT TAF4 GNG3 DAB1 MAPK14 TSKS KLC3 DDX49 SLC22A14 OR2F1 ZBTB10 CSDE1 ST7 TMEM179B RPS8 YPEL4 BCLAF1 CCT4 SCGB2A2 ADAT3 DCPS TSTD2 LDAF1 PYY SS18 ORC1 PGLYRP1 CLSTN3 COL8A2 ZNF780B SENP3 IGBP1 IFNB1 SERPINA6 ITGA8 PTK2B SPMAP1 ZC3H13 HNF4A PEF1 TACSTD2 NR6A1 TNFSF4 PFKFB4 USO1 PHKA2 PGBDF NHERF2 TTC13 GJA3 SMAD6 PGK2 MT3 VWA7 POU5F1B IFT172 WAC HUWE1 PRMT7 KCNH4 UNC119B CCL1 RNGTT DEFB118 JARID2 EPB41L1 SLAMF8 MAG SLC25A47 CACNA2D2 HDHD5 CALML3 NOLC1 PGC ACACA CCL26 SPINK4 OXER1 HSPA14 SCO1 AQP2 SLC29A1 MZT1 RAB27A VAMP2 CUL4A KRT31 FGFBP1 TGFBR3 PSMD4 RIT1 SLC1A6 ATXN2L GJC2 RBM5 PCDHB1 ZSCAN18 MBD4 GNAI3 CRTAC1 FUT1 ARHGEF6 ITGB1BP2 TDRD3 PHF1 LDAH METTL27 ATOSB ZNF518A ZMYM4 BCL3 JPH3 OGFOD2 HPCAL4

Column: 41419_2023_5788_MOESM3_ESM.txt--Unnamed_247
Caption: on five independent GBM expression datasets for all the human TFs [33] (Supplementary Table **S2**)  Supplementary Table S2
Genes (523): CSRP3 ELP3 KCNE4 NLN NUTM1 TRIP12 GUCY2F CDC14B ZNF692 CTSG METTL13 MAGEC1 DUOXA2 CNOT8 RHOT1 GAGE1 PDE2A EIF4E SYNCRIP CLEC10A SYP ZNF74 ITGAE CLMN ATP7A BST2 COPB2 DLG2 PIP4P1 UNC45A SOCS3 TCF3 DUS2 ZNF555 TTC4 RAB3D CD3D WDR64 DEGS1 TTLL12 MFSD1 GUCA1A SORL1 USP19 SEMA6A ZBTB11 DNAJC18 NLRC4 STRAP TSPYL2 DEPDC1B TMPRSS6 IKBKB ZNF608 MOS PLP2 USP24 SPG7 IL33R NRP1 DST CD38 SYNPO2L MT1E ARHGAP24 LDOC1 SF3A1 PAK4 SDC1 UPF3B TSPEAR FAM110A PON1 PTBP1 RASSF7 ZSCAN31 HOXD13 ZP3 CD33 ASB14 MRPS17 KMT2C TAF4 ZFP69 GTF3C3 PNMA2 NLRP5 ATP6V0B ZNF41 SMYD1 SRP72 ZNF763 HOXB8 SLC25A42 MAGOH DRC9 UCP3 SACK1D HPX MTF1 SYMPK ADCY10 TBX21 POLRMT ZC3H10 IQGAP1 AFG2A FMR1 DCTD METTL4 PXDC1 TULP4 HIVEP2 NOP56 CXCL8 PRKCQ CCNT2 JRKL EPRS1 MSH3 TULP1 CAV2 IRF4 CENPA OMP DNHD1 ELMOD2 SUPT20H ZCCHC24 KIRREL1 ABCB6 PCDHGA10 HSDL2 SPN GRAP2 SMAP1 CHRM2 KLRC3 CDYL PCSK7 MPHOSPH10 PLEKHB1 LRFN2 CPNE3 RPS6KA6 NOP2 ESRP2 GFRA2 NKX2-8 MUTYH CD300A HCFC1R1 ERCC1 DRG2 VASH1 TPST1 TOMM40 EMC9 LMOD2 HIPK4 FUNDC2 SFTA2 ARHGEF4 MEP1B TSC22D1 ACTR1B C1orf174 THBD CCDC14 LARP4B OPN4 DNASE1L3 UPB1 MRPL42 ZNF182 NYX FARSA IGSF9B FTHL17 OTUD7B THSD7A GK IL27RA TCF4 APBB1IP GPATCH8 CELF1 HLA-DRB1 PRRX2 ZBTB1 AQP6 MAGEE1 NCR3 ZBTB35 S100A8 KCNB1 FAM222A TPSG1 NPAS1 BASP1 ANKRD40CL PARVG EXTL3 CXCR6 HTR6 RFNG SLC6A1 MORN4 PLOD1 FIBCD1 TNPO2 SLC5A7 ZNF324B PKP3 SLC6A7 KIF5B SSRP1 DDIT3 PPP2R5B PHLDA3 TSPAN16 GATAD1 ADAM11 TREM2 ZNF444 FOLH1 C21orf58 CYP2B6 TSPO2 SEMA3F DISC1 NEURL1 TNFRSF4 SYF2 SLC6A5 PRLH ASB12 CIMIP1 MFF LRRC20 COX11 SLC13A2 CACNB1 GRIN2C RBPJL CARD6 CHAMP1 ELMO3 SLC5A5 C2 AKT3 LRRC40 EIF3K GYPA ANAPC4 TSSK2 TBKBP1 TCL1A OPA1 NR4A1 LRRFIP2 NRG2 TSGA13 PODN ARHGEF19 IL12RB2 CCDC177 GRN SRSF4 RBMS1 ZFP36L2 PITX3 NOL12 FGF4 ZYG11B IL1RAPL2 MAST2 TTC5 NCBP2 SPPL2A PSMB2 PRX NPR1 EP300 OR10J1 PRKAB2 KAT6A PRR3 PRM3 SLC35A5 CD96 METTL22 DMTN HTR3C TBP SRRD ARF1 PTGES EFCAB5 NPC1 ADAMDEC1 SLC30A9 JADE3 ZMYM1 NR0B2 TAX1BP3 TTLL10 PLEKHG2 LRCH4 MBTPS2 RAVER1 CNNM2 UFC1 CCT3 EFNA1 POLR3C B4GALNT3 H1-8 AFF3 SOWAHA SNRNP40 SNAP91 ZMYND11 KCNS3 SCARF2 CACNA1S SLC22A7 EMX1 RPL39 RRP12 POLR1F NEMF RASA2 TMEM144 GZF1 SH2B1 ATP6V1H TIGD3 CHRNA4 UNC93B1 MYH10 OR8D2 HTR3A PGLYRP1 STH NRG1 YY1 FUT2 NUDCD2 PI3 PTMA UACA THAP9 BTRC CCDC9B EEPD1 SF3B1 WDR74 EYA1 RPL23 KIR2DL5A CYP1B1 GABRP TRAF2 MPZ TWF2 MAP3K9 CREG1 BRF1 PNLIP FAM32A TDRD10 RPUSD1 ZNF467 ZNF564 FADD PHKG2 KLK2 TBL1Y HLA-DMB RRP1B MACF1 SCUBE1 CLN6 SRM TEX11 SPATA46 ATF6 TAL1 VARS1 RHAG SNRNP27 SKAP2 SERPINA3 MAL PRRG4 CASP2 IVL UPK3B TIGD6 IGHMBP2 SMOC1 CAPN12 TRIM15 LYSMD3 PRCP RPL10 ZYX DZIP1 DEPDC1 ATP6V0D1 RASEF ADRB3 CDADC1 DNER SLC2A9 USP3 ANXA1 INTS7 HCK COPE ZFP30 APOBEC3D ZNF703 NKX3-1 KRT4 DUS4L LMNA NDRG3 VEGFB ZNF821 NPFFR1 PTGER1 GPR55 TEX28 H4C5 CEACAM4 ZNF789 POPDC3 BRWD1 ST13 CELA2B TNKS MASP2 HMGN4 HBZ OSGIN1 RER1 SPDEF LCN1 ZCCHC2 CDK5R2 SCRIB CCL11 PHKG1 LEMD2 SERPINA12 WNT6 KDR PCDH15 SOCS1 SERPINA4 CDK14 ATP6AP2 PFN1 TEPSIN TMEM106B RAD23B RAPGEF2 TBC1D30 COASY CHST15 UBALD2 GHDC GOLGA5 MRPL17 CPNE9 ELANE NFKBIE CORT CSH1 TRAM2 BMI1 DAO LIMK2 ABHD12B UQCC2 CAPZA2 APOC3 FAM241B FYN TLR2 MYADM CCL24 TAF5L ATP6V1G2 KLF3 SPTLC3 AP2A2 NMRK2 IFT81 DUSP26 ASB1 CA1 RBM8A SUMO2 NEFH GTPBP4 WDR97 TASOR2 DCK ZNF580 ZNF311 ALOX12B SLC34A1 NLRP1 SHISA5 OLFM2 CETN1 ITGA4 NLRP4 FUT7 NCAPG

Column: 41419_2023_5788_MOESM3_ESM.txt--Unnamed_248
Caption: on five independent GBM expression datasets for all the human TFs [33] (Supplementary Table **S2**)  Supplementary Table S2
Genes (534): H4C7 SMIM3 PSMB3 C21orf58 TMEM45A PSG6 TNRC6C LRRC56 SIRPB1 MAPK1IP1L GALNT5 RAB14 SF3B4 GXYLT1 SFTPB CD3E TTC39A ZXDC PLAUR VPS4A WNT10B TSPAN14 RBP1 HOXD9 TFB2M APBB1 BICRAL IGL SOX2 PLEC SLC27A1 LUC7L INSL3 SALL1 B4GALT1 EXOSC10 GAK EDC3 AQP9 SGCD STXBP5 ZKSCAN2 MGAT4A SH3TC1 CDH1 LAMA3 GPBAR1 CD9 IDUA TESK1 IMPACT TSR2 ST7L TNFSF11 CD151 DEFB125 SERPINB13 UBE3B EXO5 MYOC PRPH2 CLASP2 R3HDML NAALADL2 CNIH4 ZNF18 HLF ZNF823 THBS1 VAV2 CHMP1A EZH1 ARVCF KDM3B ACKR5 IRF5 SRPRA ZNF232 SDF2 PLTP SLC5A2 PKDREJ ULK3 IL19 ELOB OVGP1 LTK ACE DONSON MBD1 WRNIP1 KRTAP19-3 CCR6 HGS PTMA PPY TGFB1 KRTAP8-1 CAST TNS4 FJX1 BBOX1 SGCA KCNH5 HTR3A ALKBH4 SH2D1A SLC17A3 SLC45A2 DPH3 SAMD13 KRT33B CRHR2 IL13 SELENOI TSLIG1 CANT1 USP2 CASP1 SERPINI2 TAP2 ATP6V0C BTNL2 HOXD12 ZNF296 TFDP3 NOP56 BEGAIN TBX4 PRR35 GCM1 ZNF793 ZNF784 TGM3 SH3GLB2 FLRT1 HCN4 MAFF ZC3H4 JADE3 RING1 CCDC66 TMEM252 FAT4 NDP CHRM5 OR10H2 SLC35A4 PCGF2 HHIP ARHGEF12 SHD CEP350 HAND1 SLC16A5 TAS2R19 ACSL6 ROCK2 FGFR1 CCS SRGAP3 TINAGL1 SLC30A5 PBOV1 FUT3 TUFT1 EIF2B5 RGS1 HLA-DQB1 LOX GSKIP CRB1 NAT10 RNF220 RANBP9 PKNOX1 KASH5 HLA-DMA PARP12 CST7 SUN5 KLK13 RANBP2 SULT1B1 KLF17 PNPLA2 SAE1 TBPL1 TMX1 ABO RBMXL2 SLC35F1 LINS1 SPRR1B PLXDC2 PDE4A TMEM97 SORD TRIM31 LENG1 IRAK4 OSBPL7 USO1 CEACAM5 WDR1 VPS9D1 CXCR3 RPS6KA6 PDE6A BPTF DCP1B SLC11A2 ESR2 PRKD2 FYN NEU1 ADAT3 PIGY BMP1 FRMD4A C6orf62 CNOT3 GPR27 JAK3 POLD1 SMPX SMARCA5 CHAD SUB1 PNMT SPMIP5 SYT9 PTCRA RHOA STXBP3 P2RX1 CCT2 OR2J3 TNS1 ARL10 PCNA PPT1 C1orf162 BOK SLC23A3 SSTR4 CRNKL1 EHMT2 EPHB6 ACAA1 SSTR5 SLC7A4 MCAM MS4A2 FBXO11 SPAG1 KRT32 TP53TG5 LAIR1 REV3L ORC1 PPP3CB NBEA RDH16 TYSND1 LPAR2 LOXL1 UBAP2L DDC FST RGS9 ZNF25 RHBDL1 TOP2B RICTOR SKIC2 PGLS NR6A1 UBQLN2 GYPA BSND PIAS1 ADSS1 RECQL RCC2 FARSA TRPV1 PRX ITGA2B TMEM41B NR1I2 SLC5A1 COXFA4L2 DOLK ZBTB1 MCMBP AP3B1 OR2F1 BCL3 NINJ2 SDC3 TTC28 ZFYVE27 EFR3B GMFG PPP1R18 TLX2 NAA25 PRAME ZCCHC14 WDR83OS A4GALT ZNF592 OTUD6B NAP1L2 ANKRD33 GRINA TAF8 AP5M1 CD164 STIM1 MYH11 UBXN11 RHD SUPT20H CFL2 GDAP1L1 GABBR1 AMELX PTH1R SPRR2G CLPTM1 VCF2 KDELR2 KCNB1 MSL1 SKAP2 MLF2 HDIP1 PAGE4 GM2A TLCD3B MAP6 RBBP5 HRK KCTD5 ZER1 CDC40 SLC9A6 EWSR1 CYP2A6 MPHOSPH6 PAOX NADK AMN RHBDD3 AFF3 NCKAP1L POLR2K CYP4X1 SLC5A4 ADH4 TYROBP MPV17L C22orf15 TBL1XR1 RNF6 SSPN KLHL11 DHRS7C ABCC10 DELE1 SLC28A3 CYP1A2 KRT82 MTA1 SPEN TBXT MTMR9 MRFAP1L1 DENR ACTRT2 NUMA1 CLIC4 DPYSL3 HLA-E ZBTB11 SYT12 TMEM248 FAM3D ZSCAN18 IRF2BP1 VSIR BLTP2 EED MVB12A MOAP1 TMEM11 CD58 STH MAP2K3 BTG1 ANKRD24 RSPH6A PKD1 DSPP RAD21 OR10J1 SV2A MRPL41 ADAM2 LMAN1 PLA2G2A SSTR3 MMUT PRKCI RAC2 TNNI3 CTTNBP2 DMBT1 MOCS3 GH2 TRIM25 TIA1 ARHGEF4 CDKN1C AQP2 NAP1L3 SOX11 PTCD1 PGD FABP6 ELOF1 F2 TMEM63C RRAGD FCHO1 SLC7A8 S100A10 CD59 ATP6V1B2 ATAD5 SLC22A17 CSNK1G1 MAP4K2 GTF2F1 ZNF43 FLYWCH2 MAMLD1 EDAR ADRA2B MTIF2 MUC3B NPPC ACAP1 PADI1 KIF3C TRIP4 TMEM68 SMARCC1 NUDT21 P2RX6 TRIM46 MID1IP1 SLC6A13 SMC2 MYT1 PPP2R5E IVD THOC1 GSX1 SPOCD1 TAF4 ZBTB22 RARB MRS2 AIMP2 RSAD1 GATAD2B PLEKHG5 PIGW CACNG1 USP37 TMSB4Y BRAT1 SLC26A1 RAD51C CSNK1G3 FGB CHRNA3 MT1M RBBP9 PIGS GALK2 NTMT1 GGA1 ZNF711 USP33 S100A13 H4C4 CCL13 EIF1AX CHRNB2 ZNF264 TLE6 SNRPD1 APLN MTARC1 ADGRB3 PGR LEF1 VAPB MAP7 LCOR ABCC8 CAPZB MTPAP TEX38 AGER ERN2 PPP2R1B TM4SF1 ZNF114 TADA3 RNASET2 TFAP2B JSRP1 ZNF146 BDKRB1 TCF21 GALM CALHM1 FAM181A CACYBP

Column: 41419_2023_5788_MOESM3_ESM.txt--Unnamed_249
Caption: on five independent GBM expression datasets for all the human TFs [33] (Supplementary Table **S2**)  Supplementary Table S2
Genes (538): MBD3 DMKN NDUFA3 MCM8 XPC CCNT1 RUNX2 SLITRK4 IRS4 VWA5A SLC22A17 TCAP LRRC4B ARHGAP25 FZD9 APPL1 FAM171A2 TRO HMGN5 RUVBL1 SCARB2 LIMD2 LAMA1 NOTCH3 GTPBP10 C7 NUTM1 MRPL4 HNMT H2BC17 SLC26A1 FLG2 TRIO ZMYM2 HNF4G EPS15 PAGR1 CD79B GDI1 HLA-G SLC25A3 ALG14 TMC6 RALGPS1 GZMM HOXA2 ARHGAP29 ZNF443 DDX31 TSSK6 KLF4 POLR2G SOCS3 NFS1 SP3 SLCO2A1 PKM GPX1 IL25 KAT2A FBXL12 BUB3 NUP88 PITPNM3 MS4A5 HDAC5 ACVR2B SLC10A1 FAR2 RB1CC1 SERPINI1 KLF6 MLPH ZNRF4 LPP ZNF177 ZDHHC3 CENPE HLA-DPA1 HSPBP1 PPARG CEACAM7 GPR108 COQ10A N4BP2L1 HTR3C PLCL1 ACP2 SFN COL11A2 MACROH2A2 SPMAP2 ZNF25 ARMC5 ZNF329 WDR25 PLCD1 WFDC8 BLVRA CD53 TRERF1 RPS6KA3 CTBP1 PCBP3 EPHX3 IDS EPC1 SLC28A1 KCNE1 ZNF84 IL6ST DHFR MIMS1 CBARP SH2D1A A1CF EPO SMPX WDR90 PCNA RPE CRP ZKSCAN1 FITM2 PLAT APEX2 CD164 TCF4 ZER1 CSF3 STX5 SLC6A4 URI1 CLASP2 PDK2 LENEP CEP55 CCAR2 LTBP4 PPIL6 ZNF10 ZNF273 ZMYM6 BCHE EEF1E1 SCARF2 DYRK1B KRT4 FAM32A RHOD BRD2 TGS1 DOK4 GAN CALCA TRIM33 OR7E24 AKTIP STC1 KRTAP11-1 POU3F1 ZFP41 NAA35 GLP1R HLA-DRA NFIC TIMP1 BIRC2 TMBIM6 SLC25A42 SEMA4A MAPK15 GRIN1 STAB2 TMED8 KLHL7 CAP1 RELA PTBP1 CCT8 NRAP AMHR2 IFNA7 ARL3 TAL1 POU2F2 MED14 RAB25 DUSP14 ZFYVE1 PSPC1 OR2J2 ZBTB7B SULT2A1 TRIM31 SLC6A13 C14orf180 PDX1 PAPOLA NMI BTNL3 NPVF TTLL10 GTF3C1 NPHS1 HEXB CCL16 MC3R ANKRD13A KCNC1 NACC1 CST11 TMED3 RIN3 GNA11 RFC3 DNAJC17 SSX1 ACVRL1 MAP2K2 ADPGK RAB6A TNFRSF25 MISP PRDM11 PRRG3 ATP6V1H SIGLEC10 CCT4 DUSP9 MIB2 IL5 SP2 CEP43 LTA4H TECTB MAN2C1 FKBP6 BACH2 SIGLEC15 COL19A1 SLITRK6 DOK6 NKX2-3 TMEM97 ARHGAP23 TANGO2 CD93 CLPP NUDCD3 HVCN1 SHARPIN PCDHGA10 CSRNP3 C3 KLHL21 RALY YTHDF2 RAD52 RAPGEF1 MICALL1 TOP3A MBP ZNF100 CDK11A HSPA6 ZNF80 ZEB1 ZNF512 ENOSF1 NSD2 CLEC12B LPIN1 LYZL4 SPIB ITGA10 ATP1B1 SLC7A4 NDUFB8 RGS16 SLC5A4 ZMYND19 PLEKHA4 SMAD5 AMZ1 UBE2J1 ADAM20 PROSER3 TIPE2 MT3 JDP2 DGKA SRSF1 PPP2R5B NMUR1 C4orf17 PDHA2 RAB33B DDX50 CHST3 CHRNB3 KLK2 BLCAP TMEFF1 VPS4B EIF2S2 TNFRSF10B RFLNA SLC7A13 KAT6B ANKRD13B SIX1 TERF2 ACTR1A PPBP GTPBP8 CRACR2B MAP1A IER5L GTF2A1 NR2E3 NUMB RDH11 GALNT8 VPS33B EPOR HACD4 CHD7 VAX2 STRN3 HEYL ORC6 ZIK1 TLR6 EEFSEC PAX5 FRRS1L PACC1 AIRE FYN SRC SH3GL3 ASF1A OSBPL7 STARD3 RANBP2 LMX1B MUC2 ZNF7 SUGP2 MEX3D SPTY2D1 XPNPEP1 TRPV4 AGPAT1 ITGB3 URB1 ACOXL NRBP1 NXT1 SYNPO2L BCL2 VMP1 NIBAN1 NALCN ZNF281 CXCR3 POMC PTP4A1 SEMA4F KCNJ12 KCNC3 ARIH1 CSTF3 DENND2D IL36R TRPC4AP SCRIB AFF4 DENND11 BICRAL WFS1 GRM1 OVOL1 SPNS3 PNPLA6 GSK3A DDX23 CTSG NID1 NT5C3A HPN PHLDA1 MED17 TRIM13 TMEM176A SPI1 DYNC2I1 PSG1 ITPKA CREBZF PEX12 LRRC1 RPAIN RAX RBMS2 PTPRN2 SOWAHC SNORC PIP4K2B MRPS14 ZNF83 PEX1 GPC2 IFT140 KLRC3 UBE3A RO60 ITGA2 ARSD ANKH DSCAML1 PDE8A PPP3CB LRRC36 CDC50A CCNF SHH CXCR5 CTDSP1 IL13RA1 AOAH PHOX2B DCAF5 ATG13 EDDM3B KCNA2 PCDHA10 TAF1D ZBTB44 CDK9 MAP3K4 CTNND1 POLH GRK3 RNF11 REX1BD PAPOLG PTCD1 MTR CACNA1E CLIC1 CALHM1 RBM19 BCLAF1 CHRNA1 BTF3 ABCC5 SEC23A MAPK8IP3 PPP2R5A CNPY4 DDX60L ZNF318 USP10 ILF3 PATZ1 CEP85 TEX14 EFTUD2 SS18 KHDRBS2 ANKRD34A TRIB1 XKR8 AGA CARD9 ZNF287 IRF3 OR4D1 SLC4A5 KIF12 CDHR5 FBXO42 FNDC3B LUZP4 SNCG NAA25 TRAPPC13 GZMH TSPO FAM117B PRKAG2 PTPN1 SMCR8 ORM1 SLC22A7 MEF2B ZNF184 ZNF687 POLRMT SLC49A4 RUNX1 PIAS1 CNOT7 CDC25A PDE4D H1-7 DNASE1L2 CCL24 SRSF10 SCN2B FZD7 G2E3 TLX1 RFPL2 MLN SLC66A3 DNASE2 TMEM147 GTF2F1 GCNT3 VGF KBTBD7 CREM OR5P3 FKBP7 TMPRSS11D CHAT CST8 GPX2 NEXMIF TTC28 TGM7 ANKRD22 INTS12 CDK2AP2 RIPPLY2

Column: 41419_2023_5788_MOESM3_ESM.txt--Unnamed_250
Caption: on five independent GBM expression datasets for all the human TFs [33] (Supplementary Table **S2**)  Supplementary Table S2
Genes (531): ABLIM1 OTUD3 MYLK2 H2AP SPINT1 FUCA2 SLC25A44 DCP1A SLC3A1 TBL1Y TET3 PRSS16 RICTOR SKAP2 BRF1 CATSPER3 HOXC11 VIM PPP3R2 UCN2 DNAJC4 CCR4 SLC22A8 MYH11 NUSAP1 CDH10 SLC7A2 FGFR4 KLK14 TMEM95 NAA40 RPL3L ZFAND2B SH3RF2 PANK1 HSD17B1 CENPF SPAM1 TOP6BL IQCB1 ICAM4 NXF3 RBMXL2 LPA PDZD4 RNASE4 BARX2 UCKL1 KMT2C MSC TLX2 PRSS27 SPRR1A S100A5 ACSM1 SLC7A4 KLHDC2 LPP SLC29A3 CAV1 GLT1D1 PIGF HBE1 FUT4 OTUB1 RC3H2 LPIN3 SPX NAA35 GAS1 SLC6A12 KCNC1 BCDIN3D TMEM158 ZNF711 TCF12 MFAP3 TESPA1 AP5M1 ABCC10 GNB4 UBP1 CRAMP1 TGFB1 TSKS TPSD1 ELOVL1 MSH6 GDAP2 FGFR1 SLC22A11 CSGALNACT2 WFS1 OR3A3 PBX1 SAT1 ERICH6 LRRFIP1 FAU B4GALNT3 RPN1 SLC23A3 HNRNPA0 ABHD11 PRG3 PIK3R4 EIF2AK3 CDH4 NSL1 MED12 MRPS2 ZNF607 ESRP2 OGFOD3 FH DISP1 SAP130 TBCC PELP1 PRDM11 TFCP2 IFNW1 RHOD LCAT CAP1 EEA1 SINHCAF KCNK5 THPO CHIA B3GNT4 DALRD3 TRIM41 SEPHS1 TNFRSF4 TAS2R1 CXCR2 DCAF5 KLF12 KLHDC3 SEL1L ACTA2 ATN1 RBM33 RPS2 STARD5 VBP1 TSPYL4 ADAMTS9 HLA-DPB1 TOMM22 ADGRF1 SPINK4 ZNF25 TBC1D1 ADRA2C CCNF ITGB3 TMC5 MATN4 KBTBD2 ZNF501 KCNV1 PMS1 PCDHB1 ZBTB44 BAIAP2L2 ME2 SQSTM1 LRIG1 PIM2 SHMT2 ANTXR2 TRAM1 AZIN1 CIMIP1 FOXC2 NDST1 ABCB8 IL6R ZNF236 ZNF79 SBK1 PLS1 DSTYK ADAMTS7 UBA7 GALNT4 CRX APH1B ZNF14 UBE4B MAP3K8 CLEC16A TBX21 TPST2 PFKL HNRNPU TOX3 KRT9 PTMS CEP104 RPL23 ZNF629 GZMK PCMTD2 SOX12 PARG EFHC1 TCF4 PLCD1 CCDC121 ADAM2 FZD6 BCLAF1 SUMO1 METTL1 MMP14 RFC4 ZIK1 IL4 B3GALT2 SUV39H2 MEIS2 NHERF4 HLA-DRB1 PAF1 SEC14L3 YBX1 DNM1 POLR2J FGF9 AFG2B SMPD3 MUC5AC AMY2B P3H3 TBXA2R SNRNP70 SLC2A4 ADAM30 CLINT1 ZNF169 NOP16 QKI TMEM35A SOCS6 ATP5F1D NCR2 PLOD1 CSH2 CYP1A2 ZFHX3 BMP3 HGS MTA2 CRYGC CUL3 HR CD163L1 RARB ANXA5 EZR MED23 WDR27 POLD4 RNF186 EIF2B4 SLC7A7 MED29 ZNF318 ZIC2 TSPAN9 IL11RA HAVCR2 RABAC1 PTPN4 LUC7L3 ZNF519 ZNF24 KIR3DL1 NTN3 STIL PFKFB1 ZNF57 NPAT CPXM1 HMGB4 CHRNA3 M1AP TPR TSEN34 ARID1B NR2C1 ATG12 PTGER3 TP73 APPBP2 ASPG ANKRD24 GSTT4 ZCCHC4 ASB2 SLC6A5 OVOL1 SPDEF FGF8 SYMPK IL22RA1 ARHGAP9 PIWIL2 IL16 PDCD1 ZNF771 ITPRIP TMUB1 AMZ1 MCAM SLC34A2 XPO7 TMEM184A GOLGA2 SMG7 GRIN1 KIF12 SVBP NUF2 CASP1 STRBP PITPNB ATP6V0A1 NFIX CDK16 NPY1R ZNF821 PDGFRB KDM3A CAMK4 MYL11 PLIN4 SERP2 KSR1 NFXL1 TRPM2 KNCN TRIM42 ELOC TRIM8 SPOCD1 UBE2G2 GAS2L2 TFF2 PWWP3B TULP3 VPS53 CIROZ MDN1 ICAM1 P2RX7 ZNF606 RARG HNRNPH1 SLC25A45 KDM4A MYBPC1 CXCL14 RPAIN GJA3 ZNF34 ARMC6 TNNI3 SPTB NEB MS4A6E TIMM13 TBC1D31 KLHL6 PRPS2 BSG LMAN1 CSNK1D LYPD3 GTF3C4 DCAF11 MIER3 RAD54B KLRC4 CBX2 RGS14 PADI3 ALDOB ATP6AP1 CHRND MR1 SP140L IGSF9 CHST6 EAPP RAB30 ADAMTS13 FABP1 SCNN1D CRYBB1 SLC25A5 FXYD2 TEX38 ETS2 RASSF5 PPP2R2D KDM4D SMG5 GCC1 EFS GFRA3 ACAT1 CHRM4 TRIP6 CAPG LRRC19 NOTCH3 PRPF31 MIA3 DDX10 AKAP7 ZBTB6 SPRN SCUBE1 PDGFRA ARMC10 JADE3 ABCD1 HPR TNS2 ARMCX5 CBLB IL11 KCNC2 TNFRSF10C B3GALNT1 PMPCB RND3 ATF1 PSG7 EYA3 ANKZF1 POU6F1 YOD1 NPAS1 PLP2 NKIRAS2 P2RX1 MUC3B POMC EPO CCT8L2 PPP1R13L MAGEB4 SWAP70 KIF5B HS3ST1 LPGAT1 TM9SF3 ZC3H12B CCL21 SPAG9 S1PR3 ST3GAL3 NUP188 PSD2 SPTBN4 EVL SCAMP1 AFF1 ENTPD5 USP34 TRIM52 FAF2 RNF44 ANGEL2 TLR2 FPGS CBARP P2RX2 COL10A1 RPS17 MTMR8 EVA1B ZNF837 SAMM50 HHLA1 AHSG RGR RPRD1A TMEM129 ACTL7A ASB15 HSPA5 BLMH TAX1BP1 SRSF1 BRD3 LHX6 AKT2 PRKAR2A DEFA5 UNG MCM3AP RTRAF PIGM TMPRSS2 DGKA SLC25A47 FAM13C DEAF1 ORMDL2 LTC4S ARHGEF9 NAA16 SRCAP TREX2 WNT3 RPL15 TMSB10 FBXL15 ATG16L2 PI4KA PTK2B NADSYN1 KLK5 GABRA6 GDF15

Column: 41419_2023_5788_MOESM3_ESM.txt--Unnamed_251
Caption: on five independent GBM expression datasets for all the human TFs [33] (Supplementary Table **S2**)  Supplementary Table S2
Genes (536): HPSE2 SNX30 EGLN2 RECK CASP4 ZNF562 SEL1L2 NEMF THBS3 ATXN1 RORA SHANK1 C2orf68 AP1S1 MAGEA4 TIFA ESR1 CRHBP PPP1R13L NEK9 IFIT5 HOXB8 OPRL1 RFC5 TNFRSF1B ZFP36L2 PEX13 CAMSAP3 PELI3 PIEZO1 KCTD12 NUP88 SLC9A7 PRKRIP1 LYZL4 CXCR5 H1-1 INPP5K FAM3A SLC41A1 HIF1AN CXCR6 SLC4A2 OMG MUC4 DPH2 RIMS3 TIMM9 ADAMTS12 SNRPA1 EIF3B KCNH3 TAOK2 RAB11FIP4 DHX37 CHD9 GPSM2 BEX1 SATB1 RNF41 VPS72 CHD5 SLC46A1 PTPRH SIRPB1 KIR2DS4 RBPJL GUCA2A SSTR1 MACROH2A2 DMWD CASP2 SUPT4H1 HEY1 ZNF439 ASAP3 CDK11A PLXNB2 SPP2 CYP1A2 TRIM7 SPECC1 PEG3 CSH1 GLP1R MTMR14 TSLP PON2 CYP4B1 DBNDD1 HTR3B NOC3L ALPP CIB3 TWF1 NMUR1 ZNF213 FHL1 OLR1 KIF13B FASTKD3 SCAMP1 ATAD2 ZNF821 RDH8 EPOR PSMD5 SLC16A3 UNC119B RASA1 CCDC85B MAGED1 BDKRB2 LMNB2 USP1 KPNA6 NCBP1 TAF9B C12orf43 CYP17A1 RAB11A RUNX1 MED12 BCLAF1 KIAA0232 BCAT2 R3HDM1 LAMB1 PECAM1 ACVR1B PAFAH2 PRP4K UBE2U TRPM3 TNKS2 CARD10 ANKRD55 MAST3 SOAT1 PRG2 PHC2 ETV1 ODR4 RRM1 CNOT4 AMN MYO15A KCNQ1 PATZ1 SOX8 RRN3 NPM3 RPL15 GDF15 WDR83OS NR5A2 C5orf46 SPMIP5 IDI1 VCX2 TRAK2 DEPP1 MSX2 RHOT1 DPF1 GTF3C2 MBD3 H1-5 MED24 CRYBA1 PCSK6 C8orf74 GPR25 TNNT1 SUCLG2 KSR1 HPX CENATAC VAMP2 SLC7A4 MGAT2 PITX3 MDK TMC7 NCAM1 ARF4 KANSL3 SLC25A27 PXDN DNAH1 MLLT10 DBT PTCD2 NRDE2 BRD2 KLK8 LIMA1 HAND1 DDX52 ADH6 IMPDH2 RHOA PKLR PAIP1 RNF133 INIP IFNAR2 C20orf141 CIDEA TFAP2B RP2 BMP2 SPOCK2 FIP1L1 GPR68 ILF3 KHDRBS1 MBOAT7 APOBEC3G MC2R RNF6 HYAL3 TBR1 CHRNA4 PRKACG SRSF10 CREBL2 CDC14B ANKRA2 RYR1 CD36 TMEM207 CHRM4 USP10 RXFP2 CBFA2T2 ADH1C LAD1 TSSK2 URB2 SNAP23 TBCD RSL1D1 PLXDC2 REG3A LMAN1L ARIH2 TOR1AIP1 PLD2 NPTN CLDN16 CHRM5 F7 CSDE1 GLYATL2 PPM1E RASSF4 C8G WDR93 DPEP3 KLK11 PCDHGA1 SREK1 ELOVL6 OR7C2 FERMT3 IDS EVA1B HMOX1 SP140L CCL22 CXCR3 MED23 AMHR2 MRPS5 ZNF614 RAX CLN6 CPM PGLS GMNN SLC7A2 CASP1 MPEG1 CCNYL1 NKTR CYFIP2 AMBN CTF1 CEBPB ECEL1 ZNF23 TMEM63A AQP9 ZBTB7A SNX8 ITGBL1 GABRR2 KCNK3 MS4A5 KCTD5 CASP5 ANG BRWD1 SLC31A2 SNAI1 FAM234A ZNF260 KATNBL1 POLN WRN PPA1 GPT PNLIP NF1 TNNI2 FZD2 OPRD1 GPR61 TCF12 ZNF91 SPIN1 RXRB GNMT ENPP7 M6PR GPD1 PRSS50 PRSS55 ZNF529 SNX17 MAN2B1 LTA TCHP ARMCX4 ACTN1 CSTF1 DNAH8 KIF2A PIK3AP1 RBBP5 NECTIN1 CBR1 SLC8A2 ANKRD26 SLC25A30 NRXN3 UBQLN3 CEMP1 DEFA6 MGRN1 POSTN PHTF2 ST8SIA4 ZMYM6 C17orf100 TGM3 CETP POU3F1 DYDC1 ZBTB33 SAMD11 SNIP1 UBAP2 IFNW1 ADPRHL1 MMP15 EEF1AKMT2 KDM4C TUSC3 HLA-C TSR1 ADGRB1 GNLY GAST CAPNS1 VIT KCNC4 OAZ2 PLEKHG3 CSK LY86 PPP1R2C HLA-DQB1 IL12RB2 LRATD2 ABT1 AVPR2 PIN1 ASXL2 NDP PMM2 TNFRSF13B ZFAND5 XAB2 RHBG NKD1 PCNX3 THAP2 ETNPPL AKAP12 HMGB2 CWF19L1 C17orf78 ZNF397 LMNTD1 TGOLN2 ZBTB32 PTOV1 SLC6A13 GUCY2F DGCR8 NOA1 MRPS10 ZNF460 YTHDC1 SZT2 PNPLA2 TYW1 RRP12 C8orf58 SPIB FMNL1 PDK3 C10orf67 SH2D4A GTF2H4 PBX2 SCGB1A1 CLINT1 P2RX1 ARTN ELN TUBB4B POGLUT1 TMEM97 LTBP3 TOR3A FBXO10 NBPF10 MOB4 WDR45B PCDHGA10 TDRD6 GDF5 CD63 SUV39H2 KRT6B UBE2J1 GIPC1 MTF2 ATP6V1H UBXN7 NUCKS1 PIN4 RARRES2 COG4 KLK14 KALRN CABLES1 VARS1 ZNF182 ITGB7 IPMK CACNG8 EME1 HROB RAB34 MED20 NR1D2 IL4 INSL3 CTRC ZNF776 CALHM1 CHST9 IL6ST LDLR TGFB2 MATN4 DNAJC17 TMEM102 FNDC3B SLC25A42 POU6F1 KRT83 KCNK13 KMT2A ATP2C2 CD300LF PALB2 STAC3 PRPF38A RIN1 TSPYL5 GGT1 ADAMTS10 CSHL1 CPA3 ARHGAP42 MOBP MED16 TBX1 TNFSF8 MUSK HS1BP3 TADA3 POMC YJU2 FZD1 TRA2B TPSD1 ACTL8 HNRNPA2B1 SRSF7 RECQL5 ZNF721 PRRG2 SMC3 MEF2B RHAG TSPAN32 PNO1 NEK6 TOPBP1 SPMIP8 B4GALT1 OR7C1 NAT8 CHML CIITA AMZ1 PSMB1 C1QBP WASF3 PTPRA
